Paper: PMC11368688 (part 19 of 34)
Source: Rummagene, which extracts columns of genes from supplementary tables. Genes are given as human symbols even where the study used another organism, and not in the table's order.

Column: mmc3.xlsx-RPE_biological_process-Unnamed_1910
Genes (7): ATAD3A DDX18 ELAVL1 PAFAH1B2 PARK7 QPRT TIAL1

Column: mmc3.xlsx-RPE_biological_process-Unnamed_1911
Genes (7): CELF1 HSD17B14 NDUFA6 PCNA SULT1A1 SV2A TAPT1

Column: mmc3.xlsx-RPE_biological_process-Unnamed_1912
Genes (7): AGRN ECHDC1 ERO1A GFM1 SAR1B TYR UFL1

Column: mmc3.xlsx-RPE_biological_process-Unnamed_1913
Genes (7): BRD4 CAMK2B MDK NXF1 PEX11B PRNP SUCLG2

Column: mmc3.xlsx-RPE_biological_process-Unnamed_1914
Genes (7): ASPH CYB5R2 HACL2 HECW1 MARK2 NUDT5 PHGDH

Column: mmc3.xlsx-RPE_biological_process-Unnamed_1915
Genes (7): ABHD16A DKC1 ENO2 NUCB1 PAK1IP1 POR PPP1R12C

Column: mmc3.xlsx-RPE_biological_process-Unnamed_1916
Genes (7): ABHD14B ATP2B3 IPO7 LTBP1 MDH1 WNT2B YWHAZ

Column: mmc3.xlsx-RPE_biological_process-Unnamed_1917
Genes (7): DCPS DSP LDHB ME1 PGAM5 PRPF40A SRSF10

Column: mmc3.xlsx-RPE_biological_process-Unnamed_1918
Genes (7): DDX39B FHL2 GSTO1 MAB21L1 SPCS2 TFAM ZC3H11A

Column: mmc3.xlsx-RPE_biological_process-Unnamed_1919
Genes (7): ACBD5 CDK5RAP3 HSD17B4 KRT6A RBM4 SLK SNRNP40

Column: mmc3.xlsx-RPE_biological_process-Unnamed_1920
Genes (7): ATP6AP1 ITGA6 NDUFS3 PDK2 PGM5 RHOBTB3 ZCCHC8

Column: mmc3.xlsx-RPE_biological_process-Unnamed_1921
Genes (7): ALYREF CAPG CREB1 FKBP9 HLA-A MTAP RBM15

Column: mmc3.xlsx-RPE_biological_process-Unnamed_1922
Genes (7): CHERP DDX41 FLNA GDI2 GTF3C3 RBM17 RPS8

Column: mmc3.xlsx-RPE_biological_process-Unnamed_1923
Genes (7): ACTR1A CDH3 FASTKD5 ILK ME3 PLRG1 SLC25A12

Column: mmc3.xlsx-RPE_biological_process-Unnamed_1924
Genes (7): CAND1 COX7A2 DDX17 EMILIN1 GPC1 LANCL1 SNX25

Column: mmc3.xlsx-RPE_biological_process-Unnamed_1925
Genes (7): IDH1 ITIH5 NCEH1 PTPRA SLC30A7 SPCS3 TUBB4A

Column: mmc3.xlsx-RPE_biological_process-Unnamed_1926
Genes (7): CNN3 DAG1 HNRNPLL MOSPD2 NID1 RPL30 SMU1

Column: mmc3.xlsx-RPE_biological_process-Unnamed_1927
Genes (6): BNC2 HTATSF1 NSDHL PAFAH1B1 UBE2V2 YWHAE

Column: mmc3.xlsx-RPE_biological_process-Unnamed_1928
Genes (6): BCAT1 CUL3 DGLUCY GBP1 MPST SERPINB9

Column: mmc3.xlsx-RPE_biological_process-Unnamed_1929
Genes (7): AGAP3 ATP2B1 CELF2 CSTA GFRA2 GOT1 PSIP1

Column: mmc3.xlsx-RPE_biological_process-Unnamed_1930
Genes (7): BAG2 DEK PTPRD RBBP5 STRAP SUDS3 UBR5

Column: mmc3.xlsx-RPE_biological_process-Unnamed_1931
Genes (7): AGA DCAF1 FUBP1 IL33 NUP153 PLAA PLCD1

Column: mmc3.xlsx-RPE_biological_process-Unnamed_1932
Genes (7): ACADM CNTNAP1 HAGH HDAC2 MYBBP1A OTUB1 TMX1

Column: mmc3.xlsx-RPE_biological_process-Unnamed_1933
Genes (7): AKAP8L ATP8A1 PAFAH1B3 PSMA7 PSMD3 SLC4A4 UQCRB

Column: mmc3.xlsx-RPE_biological_process-Unnamed_1934
Genes (7): ATP6V0A1 CTSV GDI1 NUP58 PGAM1 PTDSS1 PTK2B

Column: mmc3.xlsx-RPE_biological_process-Unnamed_1935
Genes (7): CAD CAPN1 GNAS NFIX RNF170 SEMA4B YWHAQ

Column: mmc3.xlsx-RPE_biological_process-Unnamed_1936
Genes (7): LSS PPT1 RAB10 RFC1 RRP12 SMARCA1 SPTBN2

Column: mmc3.xlsx-RPE_biological_process-Unnamed_1937
Genes (7): ADD1 CFL1 MBP PARP4 PLPP3 SLC25A10 SMARCA4

Column: mmc3.xlsx-RPE_biological_process-Unnamed_1938
Genes (7): CRYAB DHCR24 GNL3 RNASE1 RPL18 TMEM175 TP53BP1

Column: mmc3.xlsx-RPE_biological_process-Unnamed_1939
Genes (7): CDC5L EIF4G2 IGF2BP2 KHSRP NUP37 NUP54 TSPAN14

Column: mmc3.xlsx-RPE_biological_process-Unnamed_1940
Genes (6): CPM DDT FSCN1 HSP90AB1 IK RNH1

Column: mmc3.xlsx-RPE_biological_process-Unnamed_1941
Genes (7): AGPAT2 C4A CAMK2A CD9 PUF60 SCARB2 TWF1

Column: mmc3.xlsx-RPE_biological_process-Unnamed_1942
Genes (7): ANXA3 CELF1 CST3 EPS15 PSME1 RNASEK TOP2B

Column: mmc3.xlsx-RPE_biological_process-Unnamed_1943
Genes (7): ALDH6A1 COL5A1 ECHDC1 KRT18 NFIC PPME1 SLC12A7

Column: mmc3.xlsx-RPE_biological_process-Unnamed_1944
Genes (7): ACTL6A ARFGEF2 ENO2 ERH PRPS2 SDHA TSN

Column: mmc3.xlsx-RPE_biological_process-Unnamed_1945
Genes (7): EXOSC8 GRPEL1 GSTP1 HNRNPC MDH1 POLDIP3 SURF4

Column: mmc3.xlsx-RPE_biological_process-Unnamed_1946
Genes (7): GSPT1 GTF3C4 ISCA2 LCMT1 MGLL PGAM5 PKP4

Column: mmc3.xlsx-RPE_biological_process-Unnamed_1947
Genes (7): ABCB6 ALKBH5 EXOSC2 EXOSC6 RHBDD1 SRSF5 ZC3H11A

Column: mmc3.xlsx-RPE_biological_process-Unnamed_1948
Genes (7): AFDN CDK5RAP3 GFUS POLR1C PTGR2 RABGGTA VDAC1

Column: mmc3.xlsx-RPE_biological_process-Unnamed_1949
Genes (7): ABCC1 ASS1 GMPR2 HLA-B PRKAR2A XRCC5 ZCCHC8

Column: mmc3.xlsx-RPE_biological_process-Unnamed_1950
Genes (7): CLCN2 FKBP9 GPS1 HMGA1 PAICS RBM15B SET

Column: mmc3.xlsx-RPE_biological_process-Unnamed_1951
Genes (7): CHERP EWSR1 MCCC1 RFC4 SEH1L SPTAN1 STRA6

Column: mmc3.xlsx-RPE_biological_process-Unnamed_1952
Genes (7): CNPY3 CPT1A DDX3X DYNLL1 LAMA2 ME3 NUP88

Column: mmc3.xlsx-RPE_biological_process-Unnamed_1953
Genes (7): CAND1 FKBP1A GTF2I HNRNPA3 HNRNPF TCIRG1 YWHAB

Column: mmc3.xlsx-RPE_biological_process-Unnamed_1954
Genes (7): ANXA7 KDM1A NCEH1 PDK1 PRPF8 SRI UBE2L3

Column: mmc3.xlsx-RPE_biological_process-Unnamed_1955
Genes (7): EIF4H HTATSF1 PTPRM RANBP1 SERPINA3 SNU13 TSPAN6

Column: mmc3.xlsx-RPE_biological_process-Unnamed_1956
Genes (7): BCAT1 EFR3B HNRNPH3 MACROH2A2 MAVS NME1-NME2 RPL26

Column: mmc3.xlsx-RPE_biological_process-Unnamed_1957
Genes (7): ACTA2 CCAR1 CELF2 NRF1 SLC16A3 STXBP1 TRIOBP

Column: mmc3.xlsx-RPE_biological_process-Unnamed_1958
Genes (7): CDK11B NIBAN2 PIK3C2A RPL6 SUDS3 TFIP11 TSPAN8

Column: mmc3.xlsx-RPE_biological_process-Unnamed_1959
Genes (7): DDX42 IFI30 NUP153 PGK1 PICALM SFRP5 TMED4

Column: mmc3.xlsx-RPE_biological_process-Unnamed_1960
Genes (7): GLO1 ILF3 OTUB1 P4HA2 PLXNA1 PRPF6 RPL27

Column: mmc3.xlsx-RPE_biological_process-Unnamed_1961
Genes (7): AP1G1 CTSV GALK1 HDAC1 KDSR NDRG1 TIMP3

Column: mmc3.xlsx-RPE_biological_process-Unnamed_1962
Genes (7): ELAVL1 G6PD HHATL NDUFA9 PRKCSH RNF170 SCAI

Column: mmc3.xlsx-RPE_biological_process-Unnamed_1963
Genes (7): CPSF6 FOLR1 LSM4 MARK2 PPP1R9A RRP12 SRC

Column: mmc3.xlsx-RPE_biological_process-Unnamed_1964
Genes (7): BLVRA CRB2 GAP43 GPI SLC25A10 SMARCC2 SUPT5H

Column: mmc3.xlsx-RPE_biological_process-Unnamed_1965
Genes (7): EMG1 MYG1 PEF1 PTGR1 RPL18 SLC35B2 TBL1XR1

Column: mmc3.xlsx-RPE_biological_process-Unnamed_1966
Genes (7): EPN1 NUCB1 NUP37 NUP62 RHOF SRSF3 TAGLN3

Column: mmc3.xlsx-RPE_biological_process-Unnamed_1967
Genes (7): CPM GPX1 JUP L2HGDH LTBP1 SRSF4 SUGP2

Column: mmc3.xlsx-RPE_biological_process-Unnamed_1968
Genes (7): PC PRPF40A RCC1 RFC5 SARS2 SLC27A2 TWF1

Column: mmc3.xlsx-RPE_biological_process-Unnamed_1969
Genes (7): FHL1 IMPA1 RAB14 RNASEK SMPD4 SNRNP70 SRP14

Column: mmc3.xlsx-RPE_biological_process-Unnamed_1970
Genes (7): ALDH6A1 DCTN2 H6PD SMPDL3B SSB SYNPO TSPAN3

Column: mmc3.xlsx-RPE_biological_process-Unnamed_1971
Genes (7): ACTN1 CISD1 DNAJC3 ERH IGF1R PLXNB2 RPL31

Column: mmc3.xlsx-RPE_biological_process-Unnamed_1972
Genes (7): DES EFEMP1 HNRNPC MAP2K4 RBM4 RLBP1 SLC37A4

Column: mmc3.xlsx-RPE_biological_process-Unnamed_1973
Genes (7): ATP6V1G1 ISCA2 MFGE8 NAGK STMN1 UAP1L1 ZNF207

Column: mmc3.xlsx-RPE_biological_process-Unnamed_1974
Genes (7): ERLIN1 HSPA2 IQGAP1 MTHFD1L PCYOX1 ROMO1 SRSF5

Column: mmc3.xlsx-RPE_biological_process-Unnamed_1975
Genes (7): CREB1 DLG3 PDCD6IP POLR2E PRKCD PTGR2 UQCRC2

Column: mmc3.xlsx-RPE_biological_process-Unnamed_1976
Genes (7): CLIC4 CYP1B1 GMPR2 MBD3 NDUFB10 PPP3CB TARS1

Column: mmc3.xlsx-RPE_biological_process-Unnamed_1977
Genes (7): GALNT1 HNRNPR LAMB2 P3H3 RBM15B STXBP2 TGFB1I1

Column: mmc3.xlsx-RPE_biological_process-Unnamed_1978
Genes (7): EPHB2 NPC1 PPP1R9B RBM17 RCOR3 SIN3A STRA6

Column: mmc3.xlsx-RPE_biological_process-Unnamed_1979
Genes (7): AIFM2 ARHGDIA BCKDK COX4I1 INPP5K RING1 SLC25A12

Column: mmc3.xlsx-RPE_biological_process-Unnamed_1980
Genes (7): CLTC DAAM1 EIF4A3 HSPG2 NUP88 SCRN1 SERPINA1

Column: mmc3.xlsx-RPE_biological_process-Unnamed_1981
Genes (7): ALDOA FN3KRP GOLGA2 GTF2I IDH1 NCBP1 SH3GLB1

Column: mmc3.xlsx-RPE_biological_process-Unnamed_1982
Genes (7): CBX8 EIF2B1 HNRNPLL MRTO4 MVP NCAM1 PRPF8

Column: mmc3.xlsx-RPE_biological_process-Unnamed_1983
Genes (7): CHCHD2 PADI2 POLR2A PTPRM SLC2A1 TKT TXNL4A

Column: mmc3.xlsx-RPE_biological_process-Unnamed_1984
Genes (7): CAMSAP3 EFTUD2 ERO1A MFAP2 PFKL RPL26 SRRT

Column: mmc3.xlsx-RPE_biological_process-Unnamed_1985
Genes (7): BCKDHA CAMK2B CROCC DHRS3 SLC16A3 STRAP TRA2B

Column: mmc3.xlsx-RPE_biological_process-Unnamed_1986
Genes (7): CAST CDK11B CLIC1 EMP3 NDUFS1 OPLAH VAPB

Column: mmc3.xlsx-RPE_biological_process-Unnamed_1987
Genes (7): DBNL DCAF1 DDAH2 DDX42 FDFT1 HECW1 SAE1

Column: mmc3.xlsx-RPE_biological_process-Unnamed_1988
Genes (7): ANP32A BCAM COL4A1 PLP1 RPL27 TMX1 YWHAZ

Column: mmc3.xlsx-RPE_biological_process-Unnamed_1989
Genes (7): ADNP CASP14 GALK1 HLA-C PPP2R5D PRODH TIMM44

Column: mmc3.xlsx-RPE_biological_process-Unnamed_1990
Genes (7): DDX39B HNRNPK PPT1 PRKCSH PSMB6 PTGES3 SRPRB

Column: mmc3.xlsx-RPE_biological_process-Unnamed_1991
Genes (7): ALG9 CLYBL HLA-A LSM4 MAN2B1 NSFL1C PRDM16

Column: mmc3.xlsx-RPE_biological_process-Unnamed_1992
Genes (7): PCSK6 PPP1R10 PTK7 RPS8 SH3BGRL3 SMARCA4 SUPT5H

Column: mmc3.xlsx-RPE_biological_process-Unnamed_1993
Genes (7): AP2B1 CELSR2 EMG1 GNL1 PARK7 TMEM106B TSPAN14

Column: mmc3.xlsx-RPE_biological_process-Unnamed_1994
Genes (7): GFM1 IK ILK MOG NR2C2 NUP62 SF3B4

Column: mmc3.xlsx-RPE_biological_process-Unnamed_1995
Genes (7): ANXA1 C4A CALML4 DDX17 HNRNPDL S100A11 SUGP2

Column: mmc3.xlsx-RPE_biological_process-Unnamed_1996
Genes (7): ACP1 EXOSC10 GALE ITIH5 POR SARS2 TOP2B

Column: mmc3.xlsx-RPE_biological_process-Unnamed_1997
Genes (7): ABHD14B C1orf35 GPR180 NFIC RBM26 SMU1 SNRNP70

Column: mmc3.xlsx-RPE_biological_process-Unnamed_1998
Genes (7): COG6 CPSF1 H6PD PAFAH1B1 RHOB XRN2 ZMYND8

Column: mmc3.xlsx-RPE_biological_process-Unnamed_1999
Genes (7): ACTL6A AGAP3 ATP6V1C2 CERS1 DNAJC3 NMNAT1 SRSF10

Column: mmc3.xlsx-RPE_biological_process-Unnamed_2000
Genes (6): CLSTN1 DEK FLNB NAGK POLDIP3 VPS54

Column: mmc3.xlsx-RPE_biological_process-Unnamed_2001
Genes (6): ERMN FTL GSPT1 MTHFD1L RALB TFAM

Column: mmc3.xlsx-RPE_biological_process-Unnamed_2002
Genes (6): EXOSC6 PDK2 PLAA POLR2E SF1 UBXN4

Column: mmc3.xlsx-RPE_biological_process-Unnamed_2003
Genes (6): AKAP8L ALYREF CYP1B1 GFUS LNPK TCOF1

Column: mmc3.xlsx-RPE_biological_process-Unnamed_2004
Genes (6): CD151 HMGA1 LRPAP1 P3H3 RAB5A RSU1

Column: mmc3.xlsx-RPE_biological_process-Unnamed_2005
Genes (6): ASRGL1 PPP1R9B PTK2B RABL3 SORCS2 SUGT1

Column: mmc3.xlsx-RPE_biological_process-Unnamed_2006
Genes (6): AHNAK AIFM2 ATP6V1A DDX41 HNRNPF NFIX

Column: mmc3.xlsx-RPE_biological_process-Unnamed_2007
Genes (6): ALDH1L1 CLTC FLRT3 LSS MACROH2A1 UBE2L3

Column: mmc3.xlsx-RPE_biological_process-Unnamed_2008
Genes (6): CISD2 MAOB MBP NAPRT PLRG1 SH3GLB1

Column: mmc3.xlsx-RPE_biological_process-Unnamed_2009
Genes (6): ACSF2 CCNA2 FBN2 GBA2 NCAM1 TM9SF4

Column: mmc3.xlsx-RPE_biological_process-Unnamed_2010
Genes (6): CRIP2 HK1 KHSRP NDUFS6 POLR2A TPM2

Column: mmc3.xlsx-RPE_biological_process-Unnamed_2011
Genes (6): APRT DDT IQGAP2 RPL6 SNX25 SRRT

Column: mmc3.xlsx-RPE_biological_process-Unnamed_2012
Genes (6): ATP6AP2 CAMK2A DHRS3 ERBIN ILF3 PCYOX1L

Column: mmc3.xlsx-RPE_biological_process-Unnamed_2013
Genes (6): CDKN2AIP CST3 GGCT GPI NUP160 OPLAH

Column: mmc3.xlsx-RPE_biological_process-Unnamed_2014
Genes (6): EGFR FDFT1 LIG3 PPME1 TBL1XR1 WDR1

Column: mmc3.xlsx-RPE_biological_process-Unnamed_2015
Genes (5): CCT6A DCD GSTP1 PLP1 RPL30

Column: mmc3.xlsx-RPE_biological_process-Unnamed_2016
Genes (6): ATAD3A DAAM2 GPX1 MPP2 NONO PRODH

Column: mmc3.xlsx-RPE_biological_process-Unnamed_2017
Genes (5): ATP6V1B2 PCNA PNPLA6 PTGES3 UBE2V2

Column: mmc3.xlsx-RPE_biological_process-Unnamed_2018
Genes (6): AGRN ALG9 ERLIN2 GFRA2 LCMT1 RFC5

Column: mmc3.xlsx-RPE_biological_process-Unnamed_2019
Genes (6): ALKBH5 IMPA1 NDUFB9 PCSK6 PRNP UBR5

Column: mmc3.xlsx-RPE_biological_process-Unnamed_2020
Genes (6): AP2B1 ASPH CYRIB GLUD1 MAP2K4 RBM12B

Column: mmc3.xlsx-RPE_biological_process-Unnamed_2021
Genes (6): GBE1 LIN7C NR2C2 PAK1IP1 PLCD1 RABGGTA

Column: mmc3.xlsx-RPE_biological_process-Unnamed_2022
Genes (6): ABCC1 ERLIN1 HDAC2 HNRNPDL HSD17B12 IPO7

Column: mmc3.xlsx-RPE_biological_process-Unnamed_2023
Genes (6): ATOX1 DSP IFITM3 PDCD6IP RBM26 SSRP1

Column: mmc3.xlsx-RPE_biological_process-Unnamed_2024
Genes (6): AASDHPPT API5 CPSF1 MAB21L1 MBD3 SEH1L

Column: mmc3.xlsx-RPE_biological_process-Unnamed_2025
Genes (6): AAMDC CERS1 DDX3X FKBP7 KRT6A MTA2

Column: mmc3.xlsx-RPE_biological_process-Unnamed_2026
Genes (5): CAPN1 FADS3 INPP5K RHOBTB3 SIRPA

Column: mmc3.xlsx-RPE_biological_process-Unnamed_2027
Genes (5): EI24 FKBP1A MTAP SERPINA1 SPTBN2

Column: mmc3.xlsx-RPE_biological_process-Unnamed_2028
Genes (5): CFL1 GDI2 GOLGA2 KDM1A MYL9

Column: mmc3.xlsx-RPE_biological_process-Unnamed_2029
Genes (5): CKAP5 COLEC12 EIF2B1 FASTKD5 PDCD4

Column: mmc3.xlsx-RPE_biological_process-Unnamed_2030
Genes (5): CRYAB EMILIN1 GPM6A JAM2 SLC2A1

Column: mmc3.xlsx-RPE_biological_process-Unnamed_2031
Genes (5): CCT5 EIF4G2 FDXR PTPRA UBAC2

Column: mmc3.xlsx-RPE_biological_process-Unnamed_2032
Genes (5): DDX46 DLAT MOSPD2 NCOR2 TPD52L1

Column: mmc3.xlsx-RPE_biological_process-Unnamed_2033
Genes (5): ANK3 BNC2 FBLN2 PUF60 TRA2B

Column: mmc3.xlsx-RPE_biological_process-Unnamed_2034
Genes (5): NDUFA5 SERPINB9 SERPINH1 SLC2A13 TRIOBP

Column: mmc3.xlsx-RPE_biological_process-Unnamed_2035
Genes (5): DSC2 PAFAH1B2 PSIP1 TFIP11 VAPB

Column: mmc3.xlsx-RPE_biological_process-Unnamed_2036
Genes (5): AKAP12 EPS8L2 IAH1 NDUFC2 SBF1

Column: mmc3.xlsx-RPE_biological_process-Unnamed_2037
Genes (5): ACAD8 CELF1 DBNL IFI30 PTPRD

Column: mmc3.xlsx-RPE_biological_process-Unnamed_2038
Genes (5): ENO2 IL33 KIF2A PPP2R5D VPS26B

Column: mmc3.xlsx-RPE_biological_process-Unnamed_2039
Genes (5): CDK5RAP3 ELAVL1 MYBBP1A QDPR RPL37A

Column: mmc3.xlsx-RPE_biological_process-Unnamed_2040
Genes (5): ATP8A1 CGNL1 CHERP NSFL1C TAPT1

Column: mmc3.xlsx-RPE_biological_process-Unnamed_2041
Genes (5): CAND1 NUP58 SAR1B SLC25A4 U2SURP

Column: mmc3.xlsx-RPE_biological_process-Unnamed_2042
Genes (5): DAG1 MDK PTK7 TJP1 YWHAQ

Column: mmc3.xlsx-RPE_biological_process-Unnamed_2043
Genes (5): FARSB HTATSF1 MARK2 PARK7 RFC1

Column: mmc3.xlsx-RPE_biological_process-Unnamed_2044
Genes (5): HSPB8 NDUFA6 NUCB1 PARP4 PLXNB3

Column: mmc3.xlsx-RPE_biological_process-Unnamed_2045
Genes (5): C2CD5 GFM1 LTBP1 PPM1B TP53BP1

Column: mmc3.xlsx-RPE_biological_process-Unnamed_2046
Genes (5): CELF2 IGF2BP2 NIPBL PRPF40A SUCLG2

Column: mmc3.xlsx-RPE_biological_process-Unnamed_2047
Genes (5): FSCN1 GPD1L NUDT5 SSB SUDS3

Column: mmc3.xlsx-RPE_biological_process-Unnamed_2048
Genes (5): CD9 FHL2 GJA1 NUP153 POR

Column: mmc3.xlsx-RPE_biological_process-Unnamed_2049
Genes (5): ABHD14B OTUB1 PLOD2 PSME1 RPL31

Column: mmc3.xlsx-RPE_biological_process-Unnamed_2050
Genes (5): KRT18 NUBP1 RBM4 SRSF10 USO1

Column: mmc3.xlsx-RPE_biological_process-Unnamed_2051
Genes (5): CTSV HNRNPU ITGA6 TFAM TSN

Column: mmc3.xlsx-RPE_biological_process-Unnamed_2052
Genes (5): CREB1 EXOSC8 HSD17B4 LIMS1 RANBP2

Column: mmc3.xlsx-RPE_biological_process-Unnamed_2053
Genes (5): LSM14A PDK2 PKP4 RBM17 TRAPPC8

Column: mmc3.xlsx-RPE_biological_process-Unnamed_2054
Genes (5): ALYREF CNTN1 LPCAT1 RHBDD1 SLC25A12

Column: mmc3.xlsx-RPE_biological_process-Unnamed_2055
Genes (5): AFDN DDAH1 DDX41 LANCL1 NUP37

Column: mmc3.xlsx-RPE_biological_process-Unnamed_2056
Genes (5): DNM1L IDH1 PLRG1 THY1 XRCC5

Column: mmc3.xlsx-RPE_biological_process-Unnamed_2057
Genes (5): GPS1 HNRNPLL KRT8 SNX25 UCHL1

Column: mmc3.xlsx-RPE_biological_process-Unnamed_2060
Genes (5): CXADR HNRNPA3 NUMB TKT UBE2V2

Column: mmc3.xlsx-RPE_biological_process-Unnamed_2061
Genes (5): APP ATP2B1 DGLUCY ITGA7 PDK1

Column: mmc3.xlsx-RPE_biological_process-Unnamed_2062
Genes (5): GFRA2 RAB6B SERPINA3 SRSF5 STRAP

Column: mmc3.xlsx-RPE_biological_process-Unnamed_2063
Genes (5): CA2 DCAF1 NME1-NME2 RBM15B UBR5

Column: mmc3.xlsx-RPE_biological_process-Unnamed_2064
Genes (5): ARPP19 MAN2B2 NRF1 PLCD1 TMX1

Column: mmc3.xlsx-RPE_biological_process-Unnamed_2065
Genes (5): HDAC2 LONP2 NUP88 SLC4A4 TSPAN8

Column: mmc3.xlsx-RPE_biological_process-Unnamed_2066
Genes (5): AKR1B1 ANKFY1 GDI1 PICALM UQCRB

Column: mmc3.xlsx-RPE_biological_process-Unnamed_2067
Genes (5): GTF2I NUP205 PLXNA1 PTDSS1 SEMA4B

Column: mmc3.xlsx-RPE_biological_process-Unnamed_2068
Genes (5): AP1G1 HEPH PPT1 VBP1 VEZF1

Column: mmc3.xlsx-RPE_biological_process-Unnamed_2069
Genes (5): ANP32E CAPN1 G6PD GNAQ SMARCA4

Column: mmc3.xlsx-RPE_biological_process-Unnamed_2070
Genes (5): ADK FOLR1 GNL3 PTPRM SPTBN2

Column: mmc3.xlsx-RPE_biological_process-Unnamed_2071
Genes (5): CCT8 CFL1 GAP43 SEC22B TSPAN14

Column: mmc3.xlsx-RPE_biological_process-Unnamed_2072
Genes (5): CRYAB IK RPL26 SCAF4 SLC35B2

Column: mmc3.xlsx-RPE_biological_process-Unnamed_2073
Genes (5): C4A CDK11B CNP EIF4G2 ZDHHC5

Column: mmc3.xlsx-RPE_biological_process-Unnamed_2074
Genes (5): APPL1 DDX42 RNH1 TAGLN3 TOP2B

Column: mmc3.xlsx-RPE_biological_process-Unnamed_2075
Genes (5): FMNL2 JUP NFIC PRKCSH PUF60

Column: mmc3.xlsx-RPE_biological_process-Unnamed_2076
Genes (5): ACTL6A EML2 MRAS PC SERPINH1

Column: mmc3.xlsx-RPE_biological_process-Unnamed_2077
Genes (5): FHL1 GFAP KPNB1 PAFAH1B2 POLDIP3

Column: mmc3.xlsx-RPE_biological_process-Unnamed_2078
Genes (5): CELF1 ELMO2 GSPT1 SHANK2 SYNPO

Column: mmc3.xlsx-RPE_biological_process-Unnamed_2079
Genes (5): ACTN1 AMFR DTNA ECHDC1 EXOSC6

Column: mmc3.xlsx-RPE_biological_process-Unnamed_2080
Genes (5): CTBP1 EFEMP1 GFUS NXF1 SUPT5H

Column: mmc3.xlsx-RPE_biological_process-Unnamed_2081
Genes (5): CYB5R2 HLA-B NUP62 PIP ZNF207

Column: mmc3.xlsx-RPE_biological_process-Unnamed_2082
Genes (5): BEST1 ENO2 FARP1 HSPA2 PDXK

Column: mmc3.xlsx-RPE_biological_process-Unnamed_2083
Genes (5): CSTB HMGA1 MDH1 PRKCD SNRNP70

Column: mmc3.xlsx-RPE_biological_process-Unnamed_2084
Genes (5): EWSR1 H6PD PGAM5 PPP3CB VMA12

Column: mmc3.xlsx-RPE_biological_process-Unnamed_2085
Genes (5): DBN1 DNAJC3 LAMA2 TTC7A ZC3H11A

Column: mmc3.xlsx-RPE_biological_process-Unnamed_2086
Genes (5): AZGP1 CDK5RAP3 HNRNPF RER1 TGFB1I1

Column: mmc3.xlsx-RPE_biological_process-Unnamed_2087
Genes (5): AP2M1 SIN3A STIM1 UBE2L3 ZCCHC8

Column: mmc3.xlsx-RPE_biological_process-Unnamed_2088
Genes (5): BAX BCKDK FKBP9 POLR2E RANBP1

Column: mmc3.xlsx-RPE_biological_process-Unnamed_2089
Genes (5): CHERP DAAM1 MAVS RAB18 RAVER1

Column: mmc3.xlsx-RPE_biological_process-Unnamed_2090
Genes (5): ALDOA CYP1B1 HK1 ME3 WDR24

Column: mmc3.xlsx-RPE_biological_process-Unnamed_2091
Genes (5): ACTA2 CAND1 MVP P3H3 ZFPL1

Column: mmc3.xlsx-RPE_biological_process-Unnamed_2092
Genes (5): AGL CHCHD2 NCEH1 PPP1R9B RPL6

Column: mmc3.xlsx-RPE_biological_process-Unnamed_2093
Genes (5): DAG1 GNAZ NCSTN SULT1A1 TMED4

Column: mmc3.xlsx-RPE_biological_process-Unnamed_2094
Genes (5): AIFM2 ERO1A HAAO HTATSF1 ILF3

Column: mmc3.xlsx-RPE_biological_process-Unnamed_2095
Genes (5): BCAT1 CAMK2B CAPN2 EHD1 NDRG1

Column: mmc3.xlsx-RPE_biological_process-Unnamed_2096
Genes (5): CAST CELF2 CLTC FRZB HHATL

Column: mmc3.xlsx-RPE_biological_process-Unnamed_2098
Genes (5): GPI IWS1 NUP153 YWHAZ ZMYM2

Column: mmc3.xlsx-RPE_biological_process-Unnamed_2099
Genes (5): ADNP GNPDA2 OTUB1 SH3GLB1 TBL1XR1

Column: mmc3.xlsx-RPE_biological_process-Unnamed_2100
Genes (5): DDX39B EPN1 NCAM1 PAFAH1B3 POGLUT1

Column: mmc3.xlsx-RPE_biological_process-Unnamed_2101
Genes (5): CTSV GPX1 HLA-A HYOU1 IGFBP7

Column: mmc3.xlsx-RPE_biological_process-Unnamed_2102
Genes (5): CCT3 POLR2A RFC5 RNF170 RPS8

Column: mmc3.xlsx-RPE_biological_process-Unnamed_2103
Genes (5): IMPA1 IQSEC1 RRP12 STT3B TMEM106B

Column: mmc3.xlsx-RPE_biological_process-Unnamed_2104
Genes (5): ABI2 DCTN2 ILK PDLIM5 SLC25A10

Column: mmc3.xlsx-RPE_biological_process-Unnamed_2105
Genes (5): DDX17 PLXNB2 RCC1L RPL18 SLMAP

Column: mmc3.xlsx-RPE_biological_process-Unnamed_2106
Genes (5): ADH5 ITIH5 MAP2K4 NUP37 SRRT

Column: mmc3.xlsx-RPE_biological_process-Unnamed_2107
Genes (5): BDH2 CPM DHRS3 SMU1 STMN1

Column: mmc3.xlsx-RPE_biological_process-Unnamed_2108
Genes (5): APEH ERLIN1 PAFAH1B1 PLP1 TWF1

Column: mmc3.xlsx-RPE_biological_process-Unnamed_2109
Genes (5): AGAP3 MAD2L1 PDCD6IP PRODH RNASEK

Column: mmc3.xlsx-RPE_biological_process-Unnamed_2110
Genes (5): ALDH6A1 ANXA5 DEK MBD3 SNX12

Column: mmc3.xlsx-RPE_biological_process-Unnamed_2111
Genes (5): ABCE1 ERH ERMN PTGES3 STXBP2

Column: mmc3.xlsx-RPE_biological_process-Unnamed_2112
Genes (5): EDIL3 HNRNPC PCSK6 PLAA RCOR3

Column: mmc3.xlsx-RPE_biological_process-Unnamed_2113
Genes (5): AKAP8L AP2B1 CMBL INPP5K ISCA2

Column: mmc3.xlsx-RPE_biological_process-Unnamed_2114
Genes (5): CD151 NDUFS4 NR2C2 SERPINA1 SRSF5

Column: mmc3.xlsx-RPE_biological_process-Unnamed_2115
Genes (5): GOLGA2 HNRNPDL PTGR2 PTK2B TCERG1

Column: mmc3.xlsx-RPE_biological_process-Unnamed_2116
Genes (5): EIF2B1 GMPR2 MAP1B NFIX RBM26

Column: mmc3.xlsx-RPE_biological_process-Unnamed_2117
Genes (5): LSS NPM1 RBM15B SLC2A1 ZCCHC3

Column: mmc3.xlsx-RPE_biological_process-Unnamed_2118
Genes (5): CAMSAP3 DAGLB MBP PACSIN1 STRA6

Column: mmc3.xlsx-RPE_biological_process-Unnamed_2119
Genes (5): COX4I1 SEMA3B TM9SF4 TRA2A TRA2B

Column: mmc3.xlsx-RPE_biological_process-Unnamed_2120
Genes (5): FABP5 NUP88 SERPINB6 TMEM123 VAPB

Column: mmc3.xlsx-RPE_biological_process-Unnamed_2121
Genes (5): COL1A2 DBNL EPPK1 GTF2I KHSRP

Column: mmc3.xlsx-RPE_biological_process-Unnamed_2122
Genes (5): ANP32A DDT PRPF8 RAD21 SRCIN1

Column: mmc3.xlsx-RPE_biological_process-Unnamed_2123
Genes (5): ABCB8 CAMK2A CERS1 PPP2R5D PTPRM

Column: mmc3.xlsx-RPE_cellular_component-Unnamed_729
Genes (13): APPL1 CRK FKBP4 GAPDH HINT1 NDUFV1 PDXK RDH5 SCAF4 SHMT1 TUBA1A USP14 VCL

Column: mmc3.xlsx-RPE_cellular_component-Unnamed_730
Genes (12): CSTB DYNC1LI2 GCN1 ITGA3 ITM2C KPNB1 RAB35 RAC3 SLC7A5 SUPT6H TMED1 UBXN6

Column: mmc3.xlsx-RPE_cellular_component-Unnamed_731
Genes (13): AZGP1 CTBP1 FASN LAMC1 LNPEP NDUFA7 PALS1 PDIA5 PPP5C PRMT5 SCRN2 SNAP29 TUBA1A

Column: mmc3.xlsx-RPE_cellular_component-Unnamed_732
Genes (13): AARS1 AP2M1 BASP1 CAB39 DCN KRT16 MIF MOGS PDXK PIP PTPMT1 STX8 UBXN6

Column: mmc3.xlsx-RPE_cellular_component-Unnamed_733
Genes (13): BAX CSTB DDB1 GNB2 IGFBP5 LMNB2 LOXL1 MAPK1 NDUFA7 PDXK UGDH UGGT1 VAMP3

Column: mmc3.xlsx-RPE_cellular_component-Unnamed_734
Genes (13): CSTB KRT16 LTBP2 NCSTN NDUFV2 NUDC NUP35 POLR2G PPP1R7 PRKCB RFC2 SLC25A1 SULF1

Column: mmc3.xlsx-RPE_cellular_component-Unnamed_735
Genes (13): ALCAM AP2A2 ARID1A AZGP1 CAPN2 CRISPLD1 DDB1 IWS1 MYH9 MYRIP NDUFB4 SDCBP SPR

Column: mmc3.xlsx-RPE_cellular_component-Unnamed_737
Genes (13): ADAM10 AKR7A2 BAX COTL1 CTNND2 DCLK2 IGFBP7 ITGB4 MYRIP NDUFA12 NID2 SMC1A TCERG1

Column: mmc3.xlsx-RPE_cellular_component-Unnamed_738
Genes (13): ATIC CCT3 GLUL NCSTN NDUFB1 NPM1 PDS5A PREB PYGL SLC12A2 SMARCE1 TWF2 UQCRC1

Column: mmc3.xlsx-RPE_cellular_component-Unnamed_739
Genes (13): ADH5 ATP6V1D CAPN2 DAGLB DCLK2 DLD EEF2 HINT1 LRPPRC PRPF31 RAB2A TMED9 TTR

Column: mmc3.xlsx-RPE_cellular_component-Unnamed_740
Genes (13): AHSA1 ARL3 BDH2 HNRNPM IRF2BPL MMP14 PRDX1 PSMD5 RAB11FIP1 RAC3 RNPEP TRA2A TWF2

Column: mmc3.xlsx-RPE_cellular_component-Unnamed_741
Genes (13): ABR APEH CSE1L FABP5 IGFBP7 KRT17 LYZ MTHFD1 PFN2 PRKCB SYNGR1 VCL WDR33

Column: mmc3.xlsx-RPE_cellular_component-Unnamed_742
Genes (13): ANXA5 CAPZA1 CCT3 CEBPB CLTB CNDP2 CYP2U1 HINT1 LIPG NDUFB7 PLBD1 PSME2 RAD21

Column: mmc3.xlsx-RPE_cellular_component-Unnamed_743
Genes (13): ABCB8 ADH5 CAT DPYSL2 EDIL3 GSS LMNB1 PCBP1 RAC3 SHMT2 SIAE SNAP29 SRSF7

Column: mmc3.xlsx-RPE_cellular_component-Unnamed_744
Genes (13): BDH2 BSG CAPG CFL2 CMBL GSTM2 KRT2 NUP133 PPP1CA PRKCB PYGB SF3A1 SF3B3

Column: mmc3.xlsx-RPE_cellular_component-Unnamed_745
Genes (13): ALG12 APEH CEBPB CPSF2 CTBP2 CTSZ FABP5 GPC1 MAN2A1 PTGIS SNRPD3 SRRM1 TBCA

Column: mmc3.xlsx-RPE_cellular_component-Unnamed_746
Genes (13): AHCY ANXA5 CBX3 COL1A2 KDM3B MAPK1 PCBP1 PEPD PPIB RPTOR TLCD3A TUBB4A VPS13C

Column: mmc3.xlsx-RPE_cellular_component-Unnamed_747
Genes (13): ALDH1A1 C3 CSPG4 CUL1 EDIL3 HIP1 IPO5 NID1 NUDT21 RPL13 RTCB SF3B3 STS

Column: mmc3.xlsx-RPE_cellular_component-Unnamed_748
Genes (13): CFL2 CMBL EEF2 GPRC5B KHDRBS1 MYH9 NME1 PALS1 PGRMC1 PPM1A TBCA VASP YWHAE

Column: mmc3.xlsx-RPE_cellular_component-Unnamed_749
Genes (13): CD46 CUL3 DSTN FABP5 HPRT1 MMP14 NUTF2 RPTOR SETD3 SRRM2 ST13 VAC14 ZFYVE16

Column: mmc3.xlsx-RPE_cellular_component-Unnamed_750
Genes (13): CKB COL1A2 CSTA DDB1 FOXK1 KRT17 KRT9 PAK2 PDGFRB PHF5A PLA2G15 RPL13 SEC62

Column: mmc3.xlsx-RPE_cellular_component-Unnamed_751
Genes (13): AGA ALDH1A1 CCT2 CTSH DPYSL2 EEF2 HACD3 HNRNPUL2 RBM10 RRAS RTN4 SUPT16H TLN1

Column: mmc3.xlsx-RPE_cellular_component-Unnamed_752
Genes (13): ATP6V1D BAIAP2 BANF1 CFL2 H1-10 HNRNPL IDUA LOXL1 MMP14 POLR2G PPIB PSMD3 SNTB2

Column: mmc3.xlsx-RPE_cellular_component-Unnamed_753
Genes (13): APEX1 ATP6V0A1 BIN1 CCAR2 FAF2 GPRC5B HPRT1 KRT17 MTDH NDUFB1 PDS5A SGTA TUBA4A

Column: mmc3.xlsx-RPE_cellular_component-Unnamed_754
Genes (13): ATAD1 CAD CKB CRK DDX23 DPYSL2 HINT1 HSPB1 MTA1 PABPN1 PLIN3 PLXND1 TRAM1

Column: mmc3.xlsx-RPE_cellular_component-Unnamed_755
Genes (13): BANF1 CAV1 CCT2 CDC37 CPNE1 HSP90AA1 KRT2 PRKCB PSME2 RAB10 TMED2 TUBA1A YWHAH

Column: mmc3.xlsx-RPE_cellular_component-Unnamed_756
Genes (13): CAMK2D CCAR2 CEBPB COTL1 CSTF1 LAMB1 PPIB RAP2B RPL4 SCARB2 SF3B1 SNAP23 UBXN6

Column: mmc3.xlsx-RPE_cellular_component-Unnamed_757
Genes (13): ACSL4 ANXA3 CBX3 CYBRD1 DDX23 GLOD4 GPRC5B LMAN1 NAMPT PCBP1 RAB2A RBM14 TXNL1

Column: mmc3.xlsx-RPE_cellular_component-Unnamed_758
Genes (12): ABCB6 BASP1 CRK DHX15 ERMP1 HNRNPD KRT2 MAP2K2 PRDX2 RPS16 SF3B3 STAG2

Column: mmc3.xlsx-RPE_cellular_component-Unnamed_759
Genes (13): CSE1L CTNNAL1 FIP1L1 KRT16 KRT5 MAOA NUTF2 PRKDC RPL4 TBCA TUBA1A VDAC1 WASL

Column: mmc3.xlsx-RPE_cellular_component-Unnamed_760
Genes (13): DDB1 KRT1 LLGL1 MAPK3 PDS5B PLD1 PLOD3 PPIH PPP2CB PRKAR2A RBBP9 RBM14 UBXN6

Column: mmc3.xlsx-RPE_cellular_component-Unnamed_761
Genes (13): ABCA7 AEBP1 ASPSCR1 EXOSC4 GLOD4 HNRNPD KRT6B LTBP3 PAF1 SARNP SERINC1 SLC16A8 SRI

Column: mmc3.xlsx-RPE_cellular_component-Unnamed_762
Genes (13): BST2 CNN2 GNAI1 HNRNPL HSPA4 ITM2C PIK3C2A PRDX2 PRKDC PSMF1 RAMAC TLN1 YKT6

Column: mmc3.xlsx-RPE_cellular_component-Unnamed_763
Genes (13): ACTN4 DVL3 INSR KRT16 MTDH PDHB PDS5B PLEC SF3A2 SFRP5 SYP TAX1BP3 YIF1B

Column: mmc3.xlsx-RPE_cellular_component-Unnamed_764
Genes (13): ABCA2 ATXN10 DDB1 EXOSC4 HACL2 MYO1D PFN1 RPTOR SGTA TIMP3 TWF2 UBA1 UBE2N

Column: mmc3.xlsx-RPE_cellular_component-Unnamed_765
Genes (13): BAIAP2 CPD EPB41L2 HINT1 LAMA5 LTBP3 PPP2R1A RHOF SLC35F6 SPCS2 TBCB TLN1 U2AF2

Column: mmc3.xlsx-RPE_cellular_component-Unnamed_766
Genes (13): ALDH3A2 BIN1 CAMK2D CDC37 DDX5 DVL3 GTF3C3 HSPA4 LASP1 LGALS3 RAC3 RPL13 SLC27A2

Column: mmc3.xlsx-RPE_cellular_component-Unnamed_767
Genes (13): ALDOC ANXA2 ASH2L FASN GPC1 GSK3A HCFC1 INSR OC90 PPP1CA TCP1 TSPAN3 UBE2N

Column: mmc3.xlsx-RPE_cellular_component-Unnamed_768
Genes (13): BAIAP2 BANF1 CUL3 GNB2 LAMB1 MANBA MFGE8 NDUFV3 PPM1A PTPN11 SERPINF1 TUBB6 TWF2

Column: mmc3.xlsx-RPE_cellular_component-Unnamed_769
Genes (13): AGA BGN BIN1 HINT1 HNRNPA1 IQGAP1 PRKCB RIDA SART1 SUPT6H TAP1 WFS1 YKT6

Column: mmc3.xlsx-RPE_cellular_component-Unnamed_770
Genes (13): ANXA6 AP2A2 BASP1 CD82 MATN2 NPC1 PALM PCBP1 PSMC5 PSMD3 RAC3 SUPT4H1 TCP1

Column: mmc3.xlsx-RPE_cellular_component-Unnamed_771
Genes (13): ALCAM ARHGDIA ATP6V0A1 CTSC DDX5 FASN GPAA1 NUDC NUP93 PAWR SNRPD2 TUBB6 VPS4A

Column: mmc3.xlsx-RPE_cellular_component-Unnamed_772
Genes (13): AGK CCAR2 GNB2 OPCML PFKL PI4KA PPM1G PRPF19 RAB10 RCN2 SUPT6H TMEM109 YWHAG

Column: mmc3.xlsx-RPE_cellular_component-Unnamed_773
Genes (13): BASP1 BCAM DDX23 DHCR7 EPHB3 FERMT2 GLUL GSTM3 LTA4H PDHX PRKCB TMEM175 TUBB3

Column: mmc3.xlsx-RPE_cellular_component-Unnamed_774
Genes (13): CTNNAL1 DSC1 EEF2 MGP NUDC NUP54 PCBP1 PSMB6 PSPC1 PTP4A3 RPL4 SART3 SLC17A5

Column: mmc3.xlsx-RPE_cellular_component-Unnamed_775
Genes (13): ALCAM ARID1A CTNNB1 FKBP4 GAPDH HVCN1 NUP107 PRPH RBM14 RCN2 SCARB2 SH3BGRL3 SYNGR1

Column: mmc3.xlsx-RPE_cellular_component-Unnamed_776
Genes (14): ACO1 ANXA3 BSG CSPG4 GOLGA4 H1-0 KRR1 KRT85 LLGL1 PPP5C RAB35 S100A11 TUBB3 YWHAG
